Paper: PMC6631360
Gene lists read by software from the paper's tables and supplementary files (Rummagene). Names were converted to human gene symbols, whatever the organism studied; row order is not kept.

Column: v1.xml-Table_1-P450_Enzymes
Genes (23): CYP4F12 CYP4B1 CYP2J2 CYP2B6 CYP2E1 CYP3A43 CYP2C8 CYP3A7 CYP4A11 CYP4F11 CYP2A6 CYP2C18 CYP2F1 CYP2A13 CYP2A7 CYP2C9 CYP2C19 CYP1A2 CYP3A5 CYP3A4 CYP1A1 CYP1B1 CYP2D6

Column: v1.xml-Table_1-Non-P450_enzymes
Genes (24): CYP7B1 PTGIS CYP21A2 POR CYP4Z1 CYP26A1 CYP20A1 CYP4F8 CYP17A1 CYP26C1 CYP11A1 CYP7A1 CYP51A1 CYP4F2 CYP8B1 CYP11B2 CYP46A1 CYP27B1 CYP4F3 CYP19A1 CYP39A1 CYP11B1 CYP24A1 CYP27A1

Column: v1.xml-Table_1-Transporters
Genes (23): ALDH1A1 CHST13 ALDH3A1 CHST3 CHST2 CHST8 ADH4 CHST9 CHST11 ADH1A CHST7 ADH6 ADH1B CHST4 CHST5 ADH7 AOX1 COMT CHST6 ADH5 ALDH2 CHST1 CHST10

Column: v1.xml-Table_1-Other
Genes (23): GSTA5 GSTP1 FMO1 GSTM2 DPYD FMO2 MAOB NAT2 EPHX1 GSTA3 NAT1 HNMT GSTA2 FMO5 CROT NNMT FMO4 GSTO1 FMO3 GSTA4 GSTA1 GSTM4 GSTM3

Column: v1.xml-Table_1-Unnamed_4
Genes (23): UGT1A8 SULT1E1 UGT2B28 NQO1 SULT1B1 UGT2A1 SULT2A1 SULT1A1 UGT8 SULT2B1 UGT1A4 SULT1A3 UGT2B4 UGT1A6 UGT1A3 SULT1C2 TPMT UGT1A7 UGT2B11 SULT1A2 UGT1A1 UGT2B15 SULT4A1

Column: v1.xml-Table_1-Unnamed_5
Genes (20): ABCB7 ABCC6 ABCC3 ATP7A ATP7B ABCC2 ABCG2 SLC7A7 ABCB11 SLC7A5 ABCB1 ABCC1 ABCB4 ABCC4 SLC5A6 SLC13A1 ABCC5 SLC10A1 SLC15A1 SLC10A2

Column: v1.xml-Table_1-Unnamed_6
Genes (18): SLCO1B1 SLC22A3 SLC19A1 SLC28A2 SLC22A6 SLC28A1 SLC22A8 SLC22A5 SLC28A3 SLCO1A2 SLCO2B1 SLC29A1 SLC22A2 SLC22A1 SLC15A2 SLC29A2 SLC16A1 SLC22A4

Column: v1.xml-Table_1-Unnamed_7
Genes (9): PPARG NR3C1 NR1I2 PPARD RPL13 SPG7 XDH AHR RALBP1

Column: v1.xml-Table_5-Gene
Genes (6): CYP1B1 ABCG2 CYP17A1 ABCB1 CYP3A5 CYP2C19
